Paper: PMC11841139
Source: Rummagene, which extracts columns of genes from supplementary tables. Genes are given as human symbols even where the study used another organism, and not in the table's order.

Column: 12933_2025_2617_MOESM1_ESM.docx-6-Biomarker
Genes (65): ADA, AXIN1, CCL11, CCL19, CCL2, CCL20, CCL23, CCL25, CCL28, CCL3, CCL4, CCL7, CD244, CD274, CD40, CD5, CD6, CDCP1, CRP, CSF1, CST5, CX3CL1, CXCL1, CXCL10, CXCL11, CXCL5, CXCL6, CXCL8, CXCL9, DNER, FGF19, FGF21, FGF23, FGF5, FLT3LG, GDNF, HGF, IL10, IL10RB, IL12B, IL15RA, IL17C, IL18, IL18R1, IL6, IL7, KITLG, LIFR, LTA, MMP1, MMP10, OSM, S100A12, SIRT2, SLAMF1, STAMBP, SULT1A1, TNF, TNFRSF11B, TNFRSF9, TNFSF10, TNFSF11, TNFSF12, TNFSF14, VEGFA
